Gene lists read by software from the paper's tables and supplementary files (Rummagene). Names were converted to human gene symbols, whatever the organism studied; row order is not kept.

Genes (15): BLM, BRIP1, DDX1, DDX11, DDX17, DDX21, DDX3X, DDX5, DHX36, DHX9, DNA2, MOV10, PIF1, RTEL1, WRN
Column: fragi-04-1164057.pdf-1-G4_helicase; fragi-04-1164057.nxml--G4_helicase
Caption: transcription, replication, telomere maintenance, mRNA processing, translation, and stress granule regulation (Sauer and Paeschke, **2**)  G4-binding proteins involved in cellular functionsPOT1RPACSTBRCA1BLMWRNSP1MAZPARP-1NucleolinhnRNP A1hnRNP H/FAFF2/FMR2FMRPhTERT

Genes (8): BLM, BRCA1, FMR1, MAZ, PARP1, POT1, SP1, WRN
Column: fragi-04-1164057.pdf-2-G4-binding_protein; fragi-04-1164057.nxml--G4-binding_protein

Paper: PMC10267416
